Gene lists read by software from the paper's tables and supplementary files (Rummagene). Names were converted to human gene symbols, whatever the organism studied; row order is not kept.

Genes (1862): ABCA1 ABCB1 ABCF2 ABCG1 ABHD16A ABHD4 ABLIM1 ABR ACADM ACADVL ACAT1 ACAT2 ACOT13 ACOX1 ACP1 ACRBP ACSL1 ACSL6 ACTB ACTL6A ACTN1 ACTN4 ACTR10 ACTR1A ACTR1B ACTR6 ADA2 ADAM19 ADAM23 ADAM7 ADAM8 ADAP2 ADAR ADAT1 ADGRE2 ADGRE3 ADGRG3 ADM ADORA3 ADSL AGFG1 AGGF1 AGL AGO1 AGO4 AGPAT1 AGPAT2 AGPAT4 AHCTF1 AHSP AIF1 AKAP13 AKAP7 AKIRIN2 AKNA AKR1B1 AKR1C3 AKT1 ALDH3B1 ALDOA ALG13 ALOX12 ALOX15 ALOX5 ALOX5AP ALPK1 ALPL AMDHD2 ANAPC10 ANKRD22 ANKRD33 ANKRD40CL ANKRD46 ANKS1A ANPEP ANXA1 AOAH AP1S2 APAF1 APBB1IP APEX1 APH1B APIP APOBEC3F APOBR APRT AQP10 AQP9 ARAP1 ARAP3 ARB2A ARG1 ARHGAP1 ARHGAP25 ARHGAP26 ARHGAP27 ARHGAP32 ARHGAP9 ARHGDIB ARHGEF18 ARHGEF3 ARHGEF40 ARID1B ARID3A ARL4A ARMC10 ARPC3 ARPC5L ARRB1 ARV1 ASAP1 ASF1A ASF1B ASGR2 ASPRV1 ATF6 ATG16L2 ATG2A ATG3 ATG7 ATM ATOH8 ATP2A3 ATP5F1C ATP5F1D ATP5IF1 ATP5ME ATP5MF ATP5MG ATP5PB ATP5PD ATP5PF ATP6AP1 ATP6V0A1 ATP6V0B ATP6V0D1 ATP6V0E1 ATP6V1A ATP6V1B2 ATP6V1D ATP6V1G1 ATXN2 AUTS2 AVPI1 B4GALT4 B4GALT5 B9D2 BANK1 BANP BAP1 BASP1 BATF BATF2 BBS4 BCAP31 BCKDK BCL11A BCL11B BCL2 BCL3 BCL6 BCORL1 BEST1 BEX1 BEX2 BHLHE40 BID BIN3 BIRC3 BLOC1S1 BNIP1 BNIPL BOD1 BOLA2 BOLA3 BPGM BRD3 BRI3 BRIX1 BRPF1 BSDC1 BTF3 BTLA BTN3A1 BTNL8 BUB3 BUD31 C1GALT1C1 C1QBP C1RL C3AR1 C5AR1 CA1 CA8 CABIN1 CACNA1E CACNA1I CACNG6 CALCOCO1 CALML4 CAMK1D CAMK2G CAMLG CAMP CANT1 CAP1 CAPN15 CARD16 CASP4 CASP9 CAV2 CBLB CBX3 CBX4 CBX6 CBX7 CCDC15 CCDC167 CCDC28A CCDC59 CCDC90B CCL3 CCM2 CCNA1 CCNB1IP1 CCND2 CCNH CCR1 CCR2 CCR3 CCSER2 CCT2 CCT7 CD14 CD163 CD19 CD200R1L CD24 CD247 CD300A CD300LB CD36 CD3D CD3E CD3G CD52 CD55 CD58 CD69 CD72 CD74 CD79A CD79B CD81 CD82 CD93 CD99L2 CDA CDC26 CDC42 CDC42EP2 CDC50B CDHR5 CDK19 CDKL1 CDKN1A CDKN2C CDKN2D CEACAM1 CEACAM3 CEACAM6 CEACAM8 CEBPA CEBPB CEBPD CELA1 CELF2 CEP19 CEP63 CEPT1 CERK CETN3 CFLAR CFP CGRRF1 CHMP1A CHMP2A CHMP5 CHPF2 CHPT1 CHST15 CHST2 CIAO2A CIB1 CIDEB CISD1 CITED4 CKAP5 CKLF CKS1B CKS2 CLC CLCN7 CLDN18 CLDN5 CLDN9 CLDND1 CLEC2D CLEC4A CLEC4D CLIP2 CLNS1A CMAS CMC4 CMIP CMTM5 CMTM6 CNIH1 CNIH4 CNN2 CNOT3 CNOT9 CNPY2 CNPY3 COA3 COL17A1 COL4A4 COLGALT2 COMMD10 COMMD3 COMMD6 COMMD8 COP1 COPE COPG1 COPS5 COQ10A COQ3 COQ5 COQ8A CORO1B COX16 COX17 COX5B COX6A1 COX6C COX7A2 COX7B COX7C COXFA4 CPA3 CPQ CPT1A CPT2 CR1 CRBN CREB5 CREBBP CRIPT CRISPLD2 CRK CRKL CRLS1 CROT CSF2RA CSF2RB CSF3R CSK CSNK1D CSRNP1 CST3 CTBS CTDSP2 CTIF CTNNAL1 CTSA CTSC CTSS CTTN CUEDC1 CUTA CWC15 CWC27 CXCL10 CXCL16 CXCR1 CXCR2 CXCR4 CXCR5 CYB561A3 CYB561D2 CYBA CYTH1 CYTH4 DAB2 DAP3 DAPK2 DAPP1 DARS1 DAZAP2 DBI DBN1 DBNL DCAF4 DCTD DCTN6 DCUN1D5 DDHD2 DDIT4 DDX1 DDX11 DDX23 DDX24 DEF8 DEFA1B DEFA4 DENND11 DENND1A DENND3 DENND5A DGAT2 DGCR2 DHRS3 DHRS9 DHX34 DICER1 DMAC2L DNAJA1 DNAJB11 DNAJB6 DNAJB9 DNAJC24 DNAJC30 DNAJC9 DNM2 DNMT1 DOCK5 DOK3 DPCD DPEP2 DPEP3 DPF2 DPH3 DPH5 DPM1 DRG1 DTX2 DUSP1 DUSP11 DUSP18 DUSP2 DUSP3 DUSP5 DYNLL1 DYNLT1 DYNLT2B DYRK4 DYSF EAF2 EBAG9 EBLN2 EBNA1BP2 ECHDC3 EEF1B2 EEF1E1 EEF2K EEPD1 EFHC2 EFHD2 EGLN2 EIF1AY EIF2AK2 EIF3E EIF3H EIF3M EIF4A2 EIF4A3 EIF4B ELF2 ELL ELOB ELOC EMC6 EMG1 EML4 ENOPH1 ENPP3 ENY2 EP300 EPAS1 EPHB1 EPHB4 EPN1 EPSTI1 ERGIC1 ERGIC3 ERH ERLEC1 ETFA ETFDH ETFRF1 ETS1 EXOSC1 EXOSC8 EXTL2 EXTL3 FAAH FABP5 FAM110A FAM13C FAM170B FAM20C FAM53B FAM53C FAM8A1 FAR2 FAU FBL FBXO32 FBXO4 FBXO46 FBXO48 FBXO5 FBXO6 FBXO8 FBXW8 FCAR FCER1A FCGR2A FCGR3B FCGRT FCHO1 FCMR FCN1 FCRL2 FCRL3 FECH FERMT3 FES FEZ1 FFAR2 FGD3 FGR FIS1 FLII FLNB FLOT2 FLVCR2 FMNL1 FNBP1 FNIP1 FOS FOSB FPR1 FPR2 FRAT1 FRAT2 FRMD3 FSCN1 FSD1 FTL FXN FXR1 G6PD GAA GAB2 GABARAPL1 GADD45A GALK1 GAS2L1 GAS6 GASK1B GAST GATA2 GATAD2A GBP1 GBP4 GBP5 GEMIN2 GEMIN6 GHRL GIMAP5 GIMAP7 GIT2 GK GLIPR2 GLO1 GLRX GLRX3 GLRX5 GLUL GMEB2 GMIP GNAI2 GNB1 GNB2 GNL3 GNPDA2 GNPTAB GORASP1 GP6 GP9 GPER1 GPR141 GPR15 GPR162 GPR18 GPR183 GPR82 GPX3 GRAMD4 GRB2 GRSF1 GSN GSTO1 GTF2B GTF2E2 GTF2F2 GTF2H5 GTF3A GYG1 GYPB GYPE GZMA GZMB GZMK H2AC18 H2AC20 H2AC25 H2AC6 H2AC8 H2AZ1 H2BC12 H2BC21 H2BC5 H3-3A H3C10 H4C3 H4C8 HACD1 HADH HAUS1 HAVCR2 HBD HBP1 HCAR2 HCAR3 HCK HDC HDDC2 HDDC3 HDGFL2 HELZ2 HERC5 HES4 HGS HIGD1A HINT1 HIP1 HIPK2 HK1 HK2 HK3 HLA-DMB HLA-DOA HLA-DOB HLA-DPA1 HLX HMG20B HMGB2 HMGXB4 HMOX1 HNMT HNRNPAB HNRNPK HOPX HP HPGD HPSE HSH2D HSP90B1 HSPA8 HSPE1 HSPH1 IAH1 ICAM3 ID2 IDH2 IDO1 IDS IFI16 IFI27 IFI35 IFI44 IFI44L IFI6 IFIT1 IFIT1B IFIT2 IFIT3 IFIT5 IFITM2 IFNAR1 IFNAR2 IFNG IFNGR2 IFT20 IFT25 IFT38 IGF2R IKBIP IL10RB IL13RA1 IL17RA IL18BP IL18R1 IL1B IL1RN IL37 IL3RA IL4 IL5RA IL6R ILF2 IMMP1L IMPDH1 INKA1 INKA2 INPP4B INPP5A INTS13 IP6K1 IQSEC1 IRAG1 IRAG2 IRF2BPL IRF7 IRF8 IRS2 ISG15 ISG20L2 ISLR2 ITFG2 ITGA2B ITGA5 ITGAX ITGB2 ITGB3BP ITGB5 ITK ITM2B ITM2C ITPK1 ITPRIP JAML JARID2 JOSD2 JUNB JUND KANK2 KAT6A KATNB1 KATNIP KBTBD8 KCNJ15 KCNJ2 KCNK7 KCNQ1 KCTD13 KCTD20 KDM6B KIAA0040 KIAA0319L KIAA0513 KIAA1143 KIAA2013 KIF11 KIFAP3 KIR2DL3 KIR2DL4 KIR3DL1 KLF10 KLF11 KLF13 KLF6 KLF9 KLHDC8B KLHL21 KLHL22 KLRB1 KLRC3 KLRD1 KMT2E KRT23 KRT71 KRT86 KYNU LAMP2 LAMP3 LAMTOR5 LANCL1 LAPTM5 LARP7 LASP1 LAT2 LATS2 LBR LCN2 LCP1 LDHB LDLR LETMD1 LFNG LGALS9 LGMN LHFPL2 LIG4 LILRA2 LILRA5 LILRB1 LIMK2 LIN7A LIPG LITAF LMNB1 LPAR2 LPAR5 LPAR6 LPCAT3 LPGAT1 LPP LRATD2 LRG1 LRRC25 LRRC26 LRRK2 LRRN3 LRWD1 LSM1 LSM3 LSM5 LSM7 LTB4R LTBR LTF LY6E LY6G6F LY9 LY96 LYN LYRM2 MAF MAFF MAGEE1 MAGOH MAK MAN2A2 MANF MANSC1 MAOA MAP1LC3A MAP3K11 MAP3K3 MAP4K2 MAP7 MAP7D1 MAPK14 MAPK3 MAPK8IP3 MAPRE2 MARCKS MAST3 MATR3 MAX MBD6 MBOAT7 MBP MBTPS1 MCEE MCM3 MCTP1 MDH1 MED7 MEFV MEGF9 MEIS1 METAP1 METAP2 METRNL METTL23 METTL5 MGAM MGAT1 MGLL MGRN1 MGST3 MID1IP1 MIDN MINAR1 MITD1 MKNK2 MLLT10 MME MMP25 MMP8 MMP9 MMRN1 MNDA MNT MOB3A MOCS2 MOSPD2 MOV10 MPPE1 MPZL1 MRFAP1L1 MRPL1 MRPL11 MRPL13 MRPL14 MRPL17 MRPL18 MRPL20 MRPL21 MRPL22 MRPL24 MRPL27 MRPL3 MRPL30 MRPL32 MRPL33 MRPL35 MRPL36 MRPL39 MRPL40 MRPL46 MRPL47 MRPL48 MRPL50 MRPL51 MRPL55 MRPS14 MRPS15 MRPS17 MRPS18C MRPS21 MRPS22 MRPS23 MRPS24 MRPS28 MRPS31 MRPS33 MRPS9 MS4A2 MS4A3 MS4A6A MSANTD4 MSN MSRB1 MT1G MTA1 MTCH1 MTCL2 MTERF3 MTHFD2 MTIF2 MTMR14 MTO1 MUTYH MVP MX1 MX2 MXD1 MYADM MYBPC3 MYD88 MYH9 MYL12B MYL4 MYL6 MYL9 MYLIP MYO1A MYO1F MYO9B MYOF N4BP1 N4BP2L2 NAA20 NAA38 NACC2 NADK NAE1 NAMPT NAT1 NAXE NBEAL2 NCF1 NCF4 NCSTN NDE1 NDEL1 NDUFA1 NDUFAF2 NDUFAF4 NDUFB2 NDUFB3 NDUFB5 NDUFS3 NDUFS4 NDUFS5 NDUFV1 NECAB2 NELFB NEU1 NFKBIA NFU1 NFYC NGDN NHSL2 NIBAN1 NIF3L1 NIFK NIN NINJ1 NIP7 NLRP12 NLRP3 NLRP7 NLRX1 NME1 NME3 NOA1 NOC3L NOL6 NOP10 NOP53 NOTCH1 NOXA1 NPL NR1H2 NR3C1 NR4A2 NRBF2 NSA2 NSFL1C NSMCE4A NTAN1 NUAK1 NUAK2 NUCKS1 NUDT1 NUMB NUP160 NUP37 NUS1 NXF1 NXT1 OAS3 OASL OAZ3 OCIAD2 OGFR OLFM4 OLIG1 OLIG2 OLR1 OPLAH OPRL1 OPTN ORAI3 OSBPL9 OSCAR OSTC OSTF1 OXER1 P2RX7 P2RY13 PABPN1 PACS1 PACSIN1 PADI4 PAK1 PAK1IP1 PALB2 PANX2 PAPSS2 PARL PARP12 PARP14 PARP9 PARVG PATJ PAX7 PBRM1 PBX2 PBX4 PCID2 PCNP PDCD10 PDCD5 PDE3B PDE4B PDE4D PDE5A PDK4 PDLIM7 PECAM1 PELI1 PELI2 PEX11B PEX16 PEX2 PFDN5 PFKFB3 PFKFB4 PFN1 PGAP6 PGD PGLS PGRMC1 PGS1 PHAX PHC2 PHF5A PIAS1 PIGC PIGF PIGK PIGP PIGT PIK3C2B PIK3CD PIK3IP1 PILRA PIP5K1C PISD PITHD1 PITPNA PLAC8 PLAUR PLCB2 PLCG2 PLEKHG1 PLEKHG3 PLEKHM1 PLEKHM2 PLEKHO2 PLIN2 PLIN4 PLOD1 PLPPR2 PLRG1 PLXNC1 PNKP PNOC PNP PNRC2 PODN POLD2 POLE4 POLR1D POLR2A POLR2G POLR2H POLR3GL POMP POU2F2 PPA1 PPHLN1 PPM1F PPM1M PPP1CA PPP1R15A PPP1R18 PPP1R3B PPP1R3D PPP2R1A PPP4R1 PPTC7 PRAM1 PRCC PRCP PRDM1 PRDX1 PRDX5 PREPL PREX1 PRF1 PRIM1 PRKCB PRKCD PRKCQ PRKCZ PRKD2 PRNP PROK2 PRPS1 PRR13 PRR14 PRRC2A PRSS3 PRSS33 PSD4 PSENEN PSMA2 PSMA3 PSMA4 PSMB1 PSMC2 PSMC6 PSMD10 PSME2 PSMG1 PTAFR PTBP1 PTCRA PTGDR2 PTGER2 PTGS2 PTOV1 PTP4A3 PTPN1 PTPN4 PTPN6 PTPRE PTPRJ PTPRO PTRH2 PTRHD1 PTS PTTG1IP PUM1 PVRIG PYCARD QPCT RAB11FIP1 RAB20 RAB24 RAB27A RAB2B RAB31 RAB33A RAB35 RAB37 RAB3IP RAB5B RAB7A RAB8A RABAC1 RABGGTB RABL3 RAD51C RAF1 RAI1 RALB RALY RARA RARS1 RARS2 RASD1 RASGRP2 RASGRP4 RASSF2 RASSF5 RAVER1 RBCK1 RBM17 RBM23 RBM45 RBM5 RBMS1 RBX1 REM2 RENBP REPS2 RERE RETN REXO1 REXO2 RFESD RFX1 RFX5 RGS10 RHAG RHBDD2 RHOG RIC8A RIDA RIGI RILPL2 RIOK2 RIPOR2 RMDN1 RMDN3 RNASE2 RNASE3 RNASEL RNASET2 RNF14 RNF144B RNF149 RNF19B RNF24 RNF44 RNF7 ROCK2 ROMO1 ROPN1L RPA2 RPA3 RPAIN RPE RPF2 RPGRIP1 RPIA RPL10A RPL11 RPL12 RPL13 RPL15 RPL17 RPL18A RPL21 RPL22 RPL23 RPL24 RPL26 RPL26L1 RPL27 RPL27A RPL30 RPL31 RPL32 RPL34 RPL35 RPL35A RPL36 RPL36AL RPL39 RPL39L RPL4 RPL41 RPL5 RPL6 RPL7 RPL9 RPLP0 RPP40 RPS10 RPS13 RPS14 RPS15A RPS17 RPS18 RPS20 RPS21 RPS23 RPS24 RPS25 RPS27 RPS27A RPS27L RPS29 RPS3 RPS3A RPS4X RPS6 RPS6KA1 RPS6KA5 RPS7 RPS9 RPUSD4 RRAGC RRAGD RRP12 RRP15 RRS1 RSAD2 RSBN1 RSL1D1 RSL24D1 RTCA RTN2 RTN3 RUBCNL RUFY1 RWDD1 RWDD4 RXRA RYBP S100A11 S100A12 S100A8 S1PR4 SAAL1 SAMD3 SAMD9L SAMSN1 SAR1B SBNO2 SC5D SCAF4 SCAMP2 SCAP SCO2 SDAD1 SDHAF3 SEC14L1 SEC22C SEC24C SEC61G SELENOK SELENOM SELPLG SEMA4A SEMA4B SEMA4D SEPTIN5 SEPTIN6 SEPTIN9 SERF1A SERINC3 SERP2 SERPINA1 SERPINB1 SERPING1 SERTAD1 SERTAD3 SESN1 SESN3 SETDB1 SETMAR SETX SF3B6 SFR1 SFXN5 SH2B2 SH2D1B SH3BP5L SH3GLB1 SH3KBP1 SHISA5 SHKBP1 SIAH2 SIDT1 SIGLEC5 SINHCAF SIPA1 SIPA1L2 SIRPA SIRT7 SKIC8 SLA2 SLC10A3 SLC10A4 SLC11A1 SLC12A9 SLC15A3 SLC15A4 SLC16A10 SLC16A3 SLC16A5 SLC19A1 SLC1A5 SLC22A15 SLC22A4 SLC23A2 SLC25A20 SLC25A34 SLC25A36 SLC25A4 SLC26A8 SLC29A1 SLC2A6 SLC31A2 SLC35A1 SLC35E1 SLC37A3 SLC43A2 SLC44A1 SLC44A2 SLC45A3 SLC45A4 SLC49A4 SLC67A1 SLC6A6 SLC8A3 SLC9A1 SLC9A8 SLCO3A1 SLIRP SLITRK4 SLMAP SLPI SLU7 SMAP2 SMARCC2 SMARCD3 SMIM11 SMIM26 SMPDL3A SNN SNRNP70 SNRPA1 SNRPB2 SNRPD2 SNRPF SNTB1 SNX11 SNX25 SNX27 SNX3 SOCS1 SOD1 SOD2 SORL1 SOS2 SP1 SP110 SPA17 SPAG7 SPAG9 SPATA2L SPEN SPG7 SPI1 SPINK2 SPINT2 SPNS3 SPOCK2 SREBF1 SRGN SRP14 SRP19 SRP9 SRPK1 SRSF4 SRSF6 SRSF7 SS18L2 SSB SSH2 SSH3 SSR2 ST18 ST3GAL2 ST3GAL4 STARD10 STARD3 STARD4 STAT1 STAT2 STAT3 STAT4 STAT5A STAT5B STAT6 STK10 STK40 STRADA STRBP STRN4 STX11 STX3 SUB1 SUCLA2 SUCLG1 SUGT1 SULF2 SUMO2 SUPT5H SUSD6 SVIL SYN2 SYTL3 TAB1 TACC1 TAF4 TAF9 TAGAP TAGLN2 TALDO1 TAOK2 TAP1 TAP2 TATDN1 TAX1BP1 TBC1D10C TBC1D14 TBCA TBPL2 TBXAS1 TCEAL1 TCEAL8 TCF20 TCF4 TCIRG1 TCN1 TDG TECPR2 TENT5A TENT5C TEX101 TFB2M TFDP1 TFE3 TFEB TFF3 TGFA TGFBI THBS4 THOC5 THUMPD1 THYN1 TIAM2 TIMM21 TIMM22 TIMM23 TIMP1 TIMP2 TJP3 TKT TLCD4 TLE5 TLN1 TLR2 TLR4 TLR5 TLR6 TLR8 TM2D1 TMA7 TMBIM6 TMCC2 TMCO1 TMEM109 TMEM115 TMEM121B TMEM126A TMEM126B TMEM127 TMEM140 TMEM14C TMEM154 TMEM165 TMEM167A TMEM179B TMEM184B TMEM203 TMEM209 TMEM219 TMEM40 TMEM43 TMEM50B TMEM60 TMEM71 TMEM91 TMEM9B TMPPE TMSB15B TMT1B TMUB2 TMX1 TNFAIP2 TNFAIP3 TNFAIP6 TNFAIP8 TNFRSF10C TNFRSF18 TNFRSF1A TNFRSF1B TNFRSF21 TNFRSF25 TNFSF13 TNFSF13B TNFSF14 TNRC6C TOM1 TOMM20 TOMM5 TOMM6 TOMM7 TOMM70 TP53INP1 TP53INP2 TPD52 TPD52L2 TPRG1L TPST1 TPST2 TPT1 TRAF3IP2 TRAK2 TRAM1 TRANK1 TRAPPC12 TRAPPC2L TRAPPC4 TRAPPC5 TRAT1 TREM1 TREML1 TREML2 TRERF1 TRIAP1 TRIB1 TRIM10 TRIM13 TRIM21 TRIM25 TRIM37 TRIM38 TRIM44 TRIM48 TRIM49D2 TRIM51 TRIM64 TRIM8 TRIM9 TRIOBP TRPC4AP TRPM6 TSC22D1 TSC22D3 TSEN34 TSHZ1 TSHZ3 TSPAN7 TSPAN9 TST TUBB1 TUBGCP4 TUG1 TXN TXNDC17 TYK2 TYMP TYROBP UBA1 UBALD2 UBE2E1 UBE2F UBE2N UBE2T UBE2V2 UBL5 UBN1 UBR2 UCHL3 UCKL1 UFC1 ULK1 UNC50 UNC93B1 UPF1 UPF3B UPP1 UQCR10 UQCRB UQCRH UQCRHL UQCRQ URI1 USP10 USP14 USP16 USP32 USP4 USP5 UTP11 UTP4 UXT VAMP5 VAMP8 VAV1 VBP1 VCL VDR VHL VMA21 VMP1 VPS18 VPS29 VPS37B VPS37C VPS4A VPS8 WARS1 WAS WASHC3 WASL WDR1 WDR12 WDR20 WDR33 WDR36 WDR46 WLS WWC3 WWP1 XAF1 XK XKR8 XPC XPO6 YBEY YIPF3 YOD1 ZBED5 ZBTB16 ZBTB34 ZBTB6 ZC3H3 ZC3HAV1 ZDHHC12 ZDHHC18 ZDHHC19 ZFAND1 ZFAND3 ZFAND5 ZFP3 ZFP36 ZFYVE27 ZMAT2 ZMIZ1 ZMYND11 ZMYND15 ZNF185 ZNF22 ZNF234 ZNF236 ZNF24 ZNF25 ZNF26 ZNF277 ZNF280D ZNF30 ZNF32 ZNF324 ZNF395 ZNF410 ZNF438 ZNF467 ZNF524 ZNF574 ZNF580 ZNF585A ZNF621 ZNF746 ZNF816 ZNF823 ZNF831 ZNFX1 ZNHIT3 ZNHIT6 ZSWIM1 ZSWIM4 ZSWIM8 ZYG11B ZYX ZZZ3
Column: 12916_2015_282_MOESM2_ESM.xlsx-Table_S6-Unnamed_1

Genes (10): BPGM CCNA1 EPAS1 FECH HDC HK1 IL4 MAOA NUDT1 PNP
Column: 12916_2015_282_MOESM2_ESM.xlsx-Table_S8-Unnamed_3

Paper: PMC4367822
